Paper: PMC12869230 (part 3 of 4)
Gene lists read by software from the paper's tables and supplementary files (Rummagene). Names were converted to human gene symbols, whatever the organism studied; row order is not kept.

Column: mmc3.xlsx-Up_regulated-Name
Genes (1775): PHPT1, GINS4, S1PR2, SWI5, TTLL5, ASL, MYBL2, RFXANK, SIX1, NPPB, ARMC7, STIL, SEC23A, NEIL3, ROR1, PTPN18, MMAB, FOLR1, ZNF519, SLC7A5, TRAPPC1, AUNIP, ANKS1B, OBSL1, IQCK, BCKDK, PSMC3IP, HDHD5, CEMIP2, RRM2, SLC38A5, C8orf58, TIMELESS, PIGS, NHERF2, RAD51, HPCAL1, FN3KRP, ZNF488, CDK6, TSPAN33, CLEC11A, UNC13D, BUB1B, TROAP, IKBIP, ECT2, ERAL1, DNAJC30, NXF3, ZNF880, KIRREL3, CASP2, DPY19L2, MAMDC2, GREM2, ATP8B3, ABCA3, TMEM107, MAPT, LMCD1, FANCA, PHLPP1, HYAL1, EFNA4, DHTKD1, CAPG, PDIA6, FRRS1L, LRRC73, CHST2, SLC25A1, SEC61G, PDZK1IP1, LRAT, FBLN5, OAS3, SMYD2, ATAT1, SLC2A1, PJA1, PAQR8, KREMEN2, NMRAL1, BHLHA15, ANOS1, FAM110A, MMP19, KIF14, CDK16, VAX2, STMND1, TGFB2, RBBP6, XRCC1, CERS5, SEC24D, OSR1, POMGNT2, ARF5, SFXN3, TP73, NUP85, DAZAP2, KCNB1, SMAP2, ADAMTSL5, MARCHF9, DENND2A, CCSAP, EME1, ACADVL, TMEM214, KIF3C, VSIR, BRCA1, CTIF, EZR, CCNA2, CDKN1B, SPATA7, MFF, CADM2, FANK1, FRMPD1, MPP4, TAF5, MCM10, DUSP14, LDOC1, ERO1A, FBXO16, SERPINB2, TDP1, BMPER, LRRC45, PALM, FJX1, NR6A1, TPM3, IL1RN, UNC119, TXNDC11, ADM, CENPH, ADAMTSL4, LRRC32, ZMYM3, SMTN, NR4A3, PENK, AFAP1, EFEMP2, AZIN2, KRTAP2-3, RDH5, SBK1, RECK, AK5, USP37, SKA3, PIGU, PBK, POLD1, GBX2, TSPAN2, RCAN3, FAAP24, C4orf46, PPP1R13L, C1orf198, C11orf68, MFAP1, FN3K, MTMR11, UHRF1, RECQL4, TIPE1, ARHGAP23, KNOP1, RAB43, HIRIP3, DTL, PLXNA3, TMEM106A, NSDHL, INPP5D, PTGER4, SPARC, RIBC1, EFNB1, CHST15, CD24, CFAP58, SNTA1, ZNF804A, SGK1, ARHGAP19, SPINT2, BNIP3, NTM, TUBB2A, STK32B, PNMA2, DAW1, PASK, SLC36A1, TUBG2, PALMD, LOX, RAB6B, PSG2, CD180, BNC1, DBR1, CDKN3, L1CAM, ACTR1B, CD70, CYP24A1, RASSF1, KIF11, CHAF1A, ANGPTL6, RTKN2, KRT8, TMSB15B, ATP10D, MYADM, CIT, EXT1, RAB3B, MAP1LC3C, GLDC, PLCB3, MYH10, ARID3A, SCAPER, KIF17, KLF15, RAB20, CENPI, CETN2, CDC25C, NOSIP, FAM167A, GFRA1, ANKRD34A, TIAM1, STK25, SIDT2, PLK4, LRRC36, PRELID1, SFN, NIM1K, CRYBG2, XRCC2, BARD1, FBXO5, SGO1, EFNB3, PTPRN, CTSC, SAMD5, CCDC124, CFAP96, VWF, RRAD, NFE2, MNMIP1, SEMA7A, TNFSF9, FLT4, PRIM1, APOM, CBX2, ZWINT, AREG, TLE4, NDNF, NRGN, NFASC, SIPA1L3, DAAM1, RTL8C, OSBP2, TUBB4B, STARD13, ZNF90, GSG1, KCTD4, PINK1, PDIA3, BUD13, MZT1, FNDC1, MGLL, PRDX6, PTBP1, CFAP410, COL11A1, TBXA2R, TMUB1, TMEM160, TEAD2, BRI3BP, GNGT2, ALPK2, COL4A2, REEP4, RNF122, TMSB10, WDR90, TRIM21, OXTR, MVK, IER3, MEIS2, UBE2E1, CCNF, GCAT, SLC2A13, SCHIP1, USP44, FGF5, EPHA5, CPA5, FANCD2, ZBTB9, CPNE1, NRG3, NR2C2AP, RACGAP1, ALDH7A1, ARHGDIB, CDC7, KNL1, MVD, SGIP1, LRRC4B, POLD2, CDH8, FANCI, SEC13, RNF181, FRMPD3, FZR1, C17orf78, WDHD1, PTPRQ, FHOD1, PDZD7, CAMK4, SAMD10, CKAP2L, EPN1, ZGRF1, RUMY3, TBCD, TMEM134, MT2A, INTS5, TMEM143, WFDC3, PCDHGB2, POFUT4, MYL6, RRM1, ZFYVE19, CARD10, CCDC85C, UAP1, ZNF414, DNM3, IMPDH1, NANS, LSS, PRR16, FCMR, NUF2, STMN1, GNAI2, FAM184B, ING1, GAPDH, MEX3B, TMEM223, TUBA1B, PRKCZ, DYSF, TCEAL3, ALKBH4, CCDC167, SHCBP1, LZTS3, NIPSNAP1, RBL1, HMG20B, ENKD1, ADAMTS5, KNSTRN, POLE, ATAD2, PEA15, TMEM237, SH2B2, MLLT3, PAQR7, RNASEH2A, KDR, AKR7A2, ORC1, ENTPD7, PLAUR, VPS37D, ORC6, PSRC1, CLIP3, VSIG1, PLK1, RNF208, SLC8A1, ENO1, KCNK6, TLN1, SEMA3E, CDK2, FN1, TNNC1, PIH1D1, MARCHF3, RFC4, ADAMTS1, HDDC3, POC1A, HEYL, F3, CLIC1, WWTR1, CPOX, SCYL1, CREB3, ALDOC, GPI, PHF7, TOX, RALY, TSPAN12, CDA, TADA3, TMEM71, DLGAP4, CARHSP1, CTF1, CD55, RUMY4, GINS1, REXO5, CCDC190, CAVIN2, PCYT2, ERG28, ACTL8, SPAG5, MKI67, PTGFRN, SEPTIN3, TRNAU1AP, NUP37, MARCKSL1, KRT31, THAP8, ISG15, CAV1, ARHGAP11A, PPFIA4, COPG1, FGGY, COMMD9, ADAMTS6, HLA-DMA, COLGALT1, VRK1, TYK2, AMOTL2, HYAL3, ADARB1, WWC1, SLAMF7, NAGK, ZFP28, SNAI3, NCAPH, HMGB2, OSCP1, DPCD, POLR2A, SLC25A23, RPS6KL1, GPSM3, NUTF2, HASPIN, TSEN34, ADRB2, TACC3, KPNA2, CEP295NL, GALNT18, FEN1, TUBA4A, RND2, PIERCE1, ZDHHC8, FREM2, KDELR1, ATP6V0A4, TLL1, NAGS, TCTA, FSCN1, ANKRD2, MAGED2, ETHE1, SAPCD2, WDR76, FBXO43, RDH10, MRPS24, THAP10, PLCXD1, PPDPF, GPRC5B, GPR3, GLMP, NOG, DHFR, MEIS3, TMEM158, PRDM8, NCAPG2, NID1, MALSU1, TIMP2, TNNT1, PRR36, COL4A4, MED16, RAD51AP1, C2CD3, SIX3, NAV3, HSD17B8, TEKTIP1, ZNF732, SHISA9, MYL1, ASIC2, IQCC, PRPS1, PPP2R5B, EXO1, TNFAIP3, MMS22L, ENO2, SUOX, TICRR, IFT22, TOP2A, PCDH18, TENT5C, MTMR4, CACNB2, SMAGP, GJC2, REEP1, PIEZO2, POGLUT3, SERPINB7, KIF2C, PFKFB4, VGLL3, HMGCR, PPP1R16A, DEPDC7, MAD2L2, TP53I11, LBH, SPAG4, ARMCX2, PRAG1, EPHA3, MAP3K1, BOK, BRIP1, MKS1, PTMS, NCAPG, CKS1B, ZNF385B, TM4SF1, LSM6, PEAR1, ACAT2, GLTP, VDR, SCML2, NT5C1B, ARLN, TEDC1, MPRIP, HMGCS1, RELA, LMNB1, KIAA1958, APBA1, PRR11, RBMS2, CFAP20DC, ZNF429, SCN4B, CCHCR1, GPR19, PKP2, ARL6IP1, PRIM2, TTK, PPM1J, FBN1, GMDS, TFPI2, BSCL2, ADRA2A, A1CF, SHANK2, ANKRD18A, MPND, RUSC1, PMP22, KIAA1217, SLCO4C1, QSOX1, KLHL35, AK4, ACD, KCNH1, SKP2, GLYCTK, ZNF70, SCARA3, SCN9A, ZNF404, CARD11, B4GALT2, RBM42, CCDC24, CCNE2, SLC4A4, LANCL3, PRELP, DNALI1, DSP, TIGD7, ANKRD13A, TNRC18, QPCTL, GNAO1, YWHAH, AMPD3, NHSL3, PTH1R, MDC1, KCNIP1, POLQ, C21orf58, DTYMK, ZDHHC18, ZNF695, CLBA1, STOX1, NCKIPSD, CCN2, RAB1B, CNTROB, CAV2, LIMA1, GPR37, AVPI1, KIAA1549L, GPR156, TMEM200B, APBB1, KIF23, SRGAP2, DCLRE1B, ZNF367, S100A10, FIRRM, SLC20A2, ERRFI1, SIM1, MATN3, CBX1, TSTD1, KPTN, NEFH, GADD45B, RAB32, F8A1, ASPM, TPI1, SMIM10, DOP1B, ZNF681, LIAT1, PTTG1IP, CALM3, MRPL11, MORN2, SEMA6C, TMEM216, TAF6, PKMYT1, ABL1, GINS2, CAVIN1, C5orf46, ARHGEF19, SQLE, LSM3, FAM171A2, UBE2S, MYBL1, LHPP, NXNL2, OST4, IL6, DUSP5, EGFL7, TESMIN, CD274, ZNF85, DSCC1, GPRIN1, CPT2, SFRP4, ESPL1, ESCO2, VWA1, MTBP, FRMD4A, ELOVL2, KLF2, ZNF93, DAGLB, HILPDA, ADAMTS12, CREB3L2, DHCR7, CCN1, PROCA1, WASHC3, ZFP90, CSPG5, ANKRD1, PARD6A, COPS7A, OLR1, UNG, BUB1, VANGL2, MISP3, FKBP11, SMC2, PTMA, APOLD1, SPC24, NRM, ELF3, POLH, CLSTN2, ANXA6, PCNA, OGDHL, PRKACA, EFNA3, SLC4A8, LRR1, DHCR24, KCNS1, PFKL, PFKP, SYTL4, CA9, SLF1, PIM2, NRXN3, KCNU1, CDC20, SPEF1, PGAM1, SYNGR3, NFATC2IP, MTFR2, ZNF43, LRCH4, CD9, ATP8B1, SLC11A1, TBCK, RHPN2, B4GALT1, BORA, FIBCD1, RAD51B, WEE1, LOXL4, RTN2, CALR, SORCS3, UBE2T, CEMIP, SGSM2, PRDX2, PRSS53, NMU, ALDH18A1, NDST1, B4GALT4, DGKA, RFX2, C2CD4C, CLDN11, FDFT1, BDH1, RIMKLA, VCF2, FBF1, KCNH7, TNFAIP1, RAD54L, HMGN2, ARTN, SEPTIN6, MCM6, NF2, HMMR, NEK2, YPEL1, CDCA8, ALDH1L1, SGO2, FSD1, PDZD4, PIMREG, CCR3, CORO1C, NXPH2, PARPBP, CSRP1, CAMK2N2, AFAP1L1, CAMK2D, PKN3, HRCT1, RNF144B, ZNF530, SMC4, RHOB, IL32, ZFPL1, TLE2, REC8, RPH3AL, BRK1, PDZD11, GMNN, ARHGEF33, ST8SIA5, DAP, SUV39H1, THOP1, NEURL1B, COQ2, MACF1, MAP2, KIF18B, CENPE, CRHBP, RHNO1, CENPT, PLEK2, MEX3D, TCF19, PDK3, SOX9, TCF7L1, RTL3, RASSF5, MEN1, SUSD2, COL4A3, MPG, IKZF4, ALDH6A1, TNFSF12, FAT3, SYDE1, HROB, STARD8, GLCE, HAS3, LIG1, CDCA7, WNT5B, LIN52, SLC17A5, EPOP, PNP, CLSTN1, ARL3, SALL2, TWIST1, PDCD1LG2, ZNF385A, TCTN2, HAUS5, SDK1, MASTL, MAP3K6, SDC4, NAA80, RAD18, TM4SF4, FAM234B, CERCAM, KLF6, IL7R, CENPU, NIBAN2, PAMR1, SERPING1, ATP5IF1, C1orf21, DDB2, SOX15, LMLN, TPX2, CRISPLD2, RAB11B, RPA3, ATP10A, LINGO2, TIGD3, CHTF18, MCM8, SAMD15, CDK1, HAUS8, NLGN4X, SLC16A13, MYH11, AK7, LRRC3, ALG10, USP43, HHAT, BRME1, IDH2, DCAF15, CASP3, LGALS1, CSRP2, CNN2, MMP2, CCDC34, PFN1, TPM2, PDGFB, SLC43A2, COBLL1, DMTN, RAB15, PADI2, MCM7, ARHGAP33, FDPS, AURKB, PRMT5, SLC35E1, DOLPP1, CALD1, LYL1, XPO6, IFT56, TCP11L1, RPA1, TSPAN9, GSTM1, HJURP, CCNA1, ODC1, MRPS11, ANKRD33B, PTGES, MCF2L, GRIK4, PCOLCE, HSF2BP, ELOVL1, CYB5B, DBNDD1, ARSJ, BOLA1, SLC6A20, COX7A1, PGM5, CERS1, TMOD3, TMEM97, HELLS, LAYN, MDGA1, ANXA5, FAM114A1, TMEM25, TNIP1, ZNF185, FLII, DAPK1, XPNPEP1, RYR2, LNP1, NABP2, NFKB2, FTSJ1, RND1, FBXW9, FKBP1C, CCND1, MASP1, MMP24OS, ITFG2, POLR2H, CD83, NAIF1, PGK1, TMEM139, MOB3B, AP1M1, CPAP, KIF20B, CDC25B, ASTN1, CYB5R3, MAPK8IP2, CKB, SLC37A4, TMEFF2, CIP2A, NCAPH2, EDN1, NCAPD2, CDK18, IQCJ-SCHIP1, DYRK1B, CES2, ERCC1, KIF22, PIK3AP1, CGREF1, PCLAF, EHD2, SDC2, RASGRP1, P4HA2, A4GNT, ACTN1, KCND3, FANCM, CDC25A, RPA2, ACLY, B3GNT4, PPME1, DBF4B, C10orf67, PAIP2B, H2AX, BTBD6, DRAP1, GXYLT2, UBE2C, NMT2, CENPK, MYL12A, SMARCAL1, MED18, MUC3A, IDI1, EPPK1, ACBD7, IFI6, POLB, SLC39A4, SERTAD4, FOXD1, LDHA, RFC5, KRT4, TUBA1A, MSRB1, LDLR, P4HB, VIM, KCNH5, SH3BGRL3, PEG10, NAT1, POLR2J, KCTD12, TUBB6, NACAD, E2F2, SMIM10L2B, KL, MYL12B, PDLIM1, HPCA, KNTC1, ARMH4, OOEP, CCDC22, TMEM52, KRT34, CASKIN1, SH2D4A, SLITRK5, NDE1, RNF227, CREG2, CCNB1, EEF1AKMT3, SERF2, CCDC184, PTPN3, MXRA7, FANCG, C1orf116, NFYB, SULF1, ANTXR2, RAP1GAP2, NEMP1, SLX9, MARCHF4, CHST14, RPUSD3, CDK2AP1, ANXA2, SYTL2, CYTH3, CLSPN, SLC29A2, CCL11, NPAS1, CENPW, OTUD1, CKS2, WDR62, DPYSL2, MT1E, MEST, THEMIS2, CDCA3, SIRPA, C1orf53, CITED2, NPR3, CUTA, ATRIP, YIF1B, OSCAR, DNAJC28, TEDC2, TARS2, PPIA, RFC3, HCFC1R1, CNN1, MTCL1, OR2W3, FAM241B, GPSM2, SACK1D, KPRP, CENPN, TCEA3, CYRIA, C18orf54, FAM162A, HDAC3, VGLL2, FBLN1, HMCES, RUMY2, LYPD6, PRSS12, RMI2, HBEGF, FGFR3, THBS1, CACNB3, JPT2, SMURF2, PEX11A, MID1, GPR153, FARP1, SMS, ARHGDIA, FBL, MOK, CHEK1, POLL, APEX2, FRMPD4, RAVER1, ARHGEF39, LDHD, ANXA3, LHFPL6, THSD4, TIMP3, ZNF730, JAM2, IL27RA, TLE6, MLYCD, F8A3, DDIAS, DYNC2I2, MAP3K9, TSPAN18, BCL2L12, NBPF3, CADM1, MMP24, OTX1, SLC44A2, SF3B3, ADORA2B, FAM111A, GAB2, TRIP6, VEGFB, LTF, KCTD11, TM7SF2, STT3A, SORBS3, STX11, TTPA, PIAS3, CRIP2, EPHB1, BET1L, CTAGE1, ARMCX6, SKIDA1, COL4A1, TPGS2, JPT1, FAM78A, SOAT2, BCL7C, PTPRD, TONSL, FAM43B, NEGR1, RCCD1, TRNP1, RPS26, PRADC1, SAC3D1, FGF7, AMOT, ABHD17A, ODF2, ZNF341, TMPO, TRAIP, SLC1A1, C19orf53, ANAPC15, CDKN2C, NAALADL2, SSR3, ETS1, CEP89, CDKN2D, ZP1, SLC35F3, TMSB15A, SLC2A10, ALS2CL, EBP, CEP55, TMEM106C, TCAF2, C9orf40, MTCH2, AXL, EHD1, INO80C, ANLN, GNG4, CABYR, ERBB3, LGI3, MCM3, PGM2L1, NFKBID, ABHD14B, ZNF620, RFC2, CCDC15, SPRY1, PPP1R3G, SLC35A4, GLS, NUAK2, KRTAP2-4, MYORG, GTSE1, GSTP1, PTCH1, RCN3, SLC75A1, PARP2, CFL1, FGF9, PACSIN3, ALPP, GLRX, MRPL17, TAGLN, OCEL1, TGFB1I1, WRAP53, FANCB, TUBG1, EID3, PABPC4, BAIAP2L2, YIF1A, INCENP, UBE3D, CCNG2, CADM4, PANK4, MLEC, AASS, SLAMF9, NCEH1, RBKS, FAM110B, RIPOR2, VASP, CDC45, METTL1, ZMYND10, NR2F2, OSBPL10, TLCD3A, DNMT3B, MAD2L1, MB21D2, GPRC5A, CEP250, CDC6, RRAS, SAMD4A, CCDC87, SCD, SMIM1, RPL39L, RAB38, HID1, CDT1, SPTAN1, GRB7, TMC3, P3H4, IL17RD, C2orf92, SLC6A17, MYO15B, RDM1, PLAGL1, TMEM121, FSTL1, NLRP10, ZNF66, AURKA, BRCA2, PLAT, CEP152, BLM, CXCR4, KIF20A, RIMS1, DHRS1, C12orf60, DDAH1, DPYSL4, EEFSEC, C2orf72, NECTIN2, APAF1, SH2D5, CPA4, ACKR3, PCYT1B, NUP188, DEPDC1B, RIBC2, PEX10, PDE6D, TMEM187, BCAT2, APOBEC3C, SESN3, GAS6, THTPA, KDELR3, SLC25A42, DIAPH3, CENPX, KRT14, MED15, ISM2, ZNF559, EHD4, IQGAP3, ANKRD34C, AKAP12, MAMLD1, TMEM39B, GYS1, RHOA, ITGA6, PRPF38A, SLC2A3, CENPA, CACTIN, SPEF2, CASP9, DPF1, NDC80, GPR160, CTXN1, ANG, SFXN2, GMPPA, FAAP20, MRPL28, FOSB, KIT, EMP3, INO80E, FRY, S100A16, SEMA4F, GLIPR1, MMRN2, GAL3ST4, DCDC2, FOXM1, S1PR3, DISP2, NDEL1, ROPN1L, MELK, ZC4H2, FRAS1, C6orf132, TYMS, RNASEH2C, BMP4, THOC3, PHOSPHO1, KIF15, PLD5, POLA2, DSN1, SYN2, E2F1, ASF1B, SLX4, STXBP6, MAGED1, CAPNS1, ACTN4, SEMA4G, LGR6, NUDT18, CABIN1, VRK3, SERPINA9, CNTN1, HS3ST5, HSD17B7, TGFBR3L, RAPH1, BIRC5, MEAK7, HELZ2, SCAMP2, TRPT1, LIMS2, KCTD19, SGCD, DEPDC1, NUDT17, MBOAT2, ZNF784, FGFR1, AACS, TGM2, ECM1, C1QL1, TMEM45A, C4BPB, CENPO, FBLN7, TP53I13, TUBB, SEMA5A, MFAP5, TLE3, C8orf82, FADS2, MICALL1, TSPAN32, LHX2, KRT33B, TRIP13, PTPRF, E2F8, SHF, CSKMT, TTC9, SRSF9, SMO, FHDC1, NASP, TRHDE, ENC1, ZDHHC9, PGM1, LIPE, RNF26, RHOC, RASSF2, ARK2C, MYH9, ITGBL1, ZNF850, IGFBP3, RAB8A, UPK3B, OPN3, PAX6, SHPK, TUBA1C, MT1F, POLD3, COL8A1, LATS2, TMEM108, LAMA2, FAHD2B, KDM4D, GIT2, DENND2C, MEA1, AP1M2, PGAP4, B4GALT7, TMEM130, FAM111B, CEP15, ST6GAL2, PLAC8, IGFBP5, LSM2, ERBB4, BMP6, MAPK8IP1, MYPN, TK1, APOBEC3B, KLC3, CEP72, MAST1, KHDRBS3, CDCA2, SLC30A3, DNMT1, PPP1R14B, TRAM2, SLC35C1, PIANP, NTAN1, OLFML2A, CKAP2, NDRG1, AXIN2, F8, BASP1, KIF4A, GCDH, EIF4A3, LOXL2, LMNB2, CENPM, MAPK3, REEP2, RPP25L, CCDC80, SPC25, NYAP2, POLE2, GREB1L, TUFT1, SHANK3, ANGPTL4, PHF19, PDE4A, CENPQ, ACTB, MCM5, NGF, EGR1, WDR54, POLE3, MOSPD3, DHRS11, ZDHHC12, ARHGAP29, RNF144A, FANCE, PBLD, MRPS14, NRARP, CREB5, CEP128, SLC22A13, SHISA5, MYL6B, TMEM131L, PGAP2, MCM2, MSMO1, CLTB, EMD, BAIAP2L1, PTTG1, TRIM58, CSTB, LOXL1, GALNT16, MUC1, SLC16A2, DCLK1, RASAL2, SLC2A4RG, INSIG1, KIF24, UCP2, CDKN2A, DIPK2A, IFT46, ZNF714, NR2F1, PLP2, IGFBP6, ODAD4, ORMDL2, KIFC1, NECAP2, PKM, BEND5, CGN, SNRNP25, DHRS13, POP7, CRNN, C1orf115, AMPH, PDLIM2, PDIA4, CHAF1B, ZYX, FNDC10, LMO7, CDH4, CRABP2, SKA1, CTSV, CYB5R2, PLIN1, FAM117A, NRG1, TBC1D9B, DDX41, CDCP1, NLGN2, RBM38, ANO7, CCP110, TBC1D12, PREB, HTR1D, BICC1, CDCA5, PAQR4, FGF1, S100A11, TRPC4, EGLN1, GALNT12, TGFB1, RAB11FIP1, SERPINE1, GABRA5, MCAM, SPACA9, CEP85, ATP7B, MPI, NUDT1, DIP2A, TFR2, LASP1, CAPZB, ACTA2, COTL1, JUP, ZNF738, C11orf24, MED19, METTL26, DLGAP5, TMEM74B, CMTM3, METRNL, HMGCL, NPHP4, MCM4, RHOJ, CENPF, ADGRG6, SPTBN4, PPP2R5D, RFLNB, PIF1, RUMY1, PSG5, PLCB4, ESYT1, CCNB2, MEGF11, CCDC200

Column: mmc3.xlsx-Down_regulated-Gene_ID
Genes (1813): TSPAN1, HCN2, SRXN1, NYAP1, CAMK2A, LTB4R2, PLAA, PTPRE, PHLPP2, ATAD2B, XKR4, USPL1, ASAH2B, LYST, NCOA1, GBP2, C10orf90, SCN1B, KLHL30, ZNF469, FAM227A, CAB39, ABLIM2, GCLC, TMEM86A, CHST11, KBTBD8, RXFP4, UCN, UPB1, GUCY2F, SBSN, KCTD3, IDH3A, MTHFD2L, DRD4, HAPSTR1, CYP2R1, FBXL17, CCR1, KLRD1, PLS1, SRGAP3, PLEKHA7, CASP4, DNAJB9, KPNA7, NOTCH1, EPHB2, HPD, SEPHS2, EIF4A1, ZDHHC14, IL6R, DENND1B, ZNF774, LSAMP, PDE8B, TRAF1, EVPL, IFT88, PTCHD4, KCNG1, CDC14A, TXNDC12, B3GALT5, BMPR1A, COL9A2, FAM13A, GNG5, SYT14, PPARGC1A, CACYBP, ATP5MG, SLC35F6, ZBTB10, NMRK2, SLC39A10, FNIP2, ZBTB34, SPR, MAP3K8, OVGP1, TPCN1, PLA2G4A, ZNF419, ERICH2, SORL1, CEP126, JMY, BAZ1B, CDNF, TMPRSS9, CHORDC1, CD74, SPATA13, SLC68A1, PPM1L, DUSP10, PPP4R3B, POLR3B, SMAD1, CDC40, JUNB, SCNN1A, CRYBG1, ZNF852, ZNRF2, EPAS1, LPIN1, KLHL13, CRACDL, PLAU, PPP1R13B, RGS3, MYCBP2, AHSA1, DNAJA4, CHAC1, GIPR, TMEM119, RBM47, SCT, ZNF365, ATP1A2, AZIN1, GPT, SEMA4A, ADO, ZNF791, SYBU, SPSB1, NAA50, MGAT4A, PAXBP1, UBE3A, ATP9A, RCHY1, GPR75, CRAMP1, RFXAP, COL21A1, UGGT2, NEK9, SQSTM1, EPHX1, AFF3, UBE2U, OSTM1, CCN3, CLMP, DFFB, PHLDA1, ANKRD10, B3GLCT, LRP12, NEBL, RGS5, WSCD1, GABRE, TMEM117, CAVIN4, MYOM2, IFIT2, ZNF260, DDI2, ANAPC10, MAP7, GSR, PNRC1, PGBD5, ACVR1, LARP4, MAN1A1, GPRASP1, ATF6, ID3, NBEA, OSBPL6, CLN8, FERMT3, ERO1B, LUC7L3, RAB3IL1, FOXO3B, ETV1, RICTOR, AP5M1, PLEKHA3, RPP14, LYG1, SKP1, SS18L1, KCNJ11, POLK, KCNA7, ZFAND1, GALNT5, ARIH1, TBCEL, ZNF518A, UNC5B, RNF112, VTI1A, RNF44, PPID, IL13RA2, DMXL1, MSC, EYA4, FAP, ENAM, ATOH8, FBXO32, LGALS9, ST8SIA1, APOL6, ADGRL1, SIK1, BDKRB1, TXNIP, RPS6KA5, ELOVL5, LRRC4, PCDHB2, TBC1D8, CXCL14, AOC2, TCEA1, SRSF8, DDIT3, PCDHB12, EXOSC6, ELAVL2, EPC2, NCDN, TLK1, MAL2, ASAH1, BBOX1, STEAP2, ZSCAN31, HBP1, CWC22, AP5Z1, GRB10, ZNF124, NCKAP5L, KLHL2, SETBP1, AGTPBP1, DCAF13, PMAIP1, TTLL7, SLU7, GCLM, CIPC, PTER, TSGA10, ATP6V1C1, KDM7A, PSPC1, PLD1, SMARCE1, ZNF770, TUBE1, DNAI4, TAF7L, SPSB2, FIGN, TMEM252, DNTTIP2, SERPINA5, CCPG1, PTGER2, NOVA1, ACSL5, ROBO4, MTURN, FSD1L, MSANTD4, GDF15, ZRANB2, BTD, PHACTR1, VTN, NBPF12, APIP, GPD2, FGF18, AGAP4, ERFE, IRF2BP2, ANKH, LOC400499, ATG5, DICER1, DHX36, MXD1, UBB, LUZP2, TYRO3, ELAVL3, PLCB1, CERT1, RNF6, PCDH12, CNTNAP3, GLRX2, NRCAM, CHRNA5, EPYC, RBAK, MFRP, EXOSC5, CYP4V2, PRKCB, NEO1, PDIK1L, MEF2C, JAK2, CASP8, SAP30L, THAP2, SHOC1, ZNF121, C1S, RGS2, ERN1, PROM2, MAP1LC3B, GADD45G, RBM44, BACH1, NEK10, SMIM43, NLRC5, TARBP1, NCKAP1, PPP4R3A, MIER3, ATF3, GRK5, ECM2, KIZ, PLEKHG1, GPX8, STRN3, MRPS10, FAM76B, SAXO4, RASSF6, TSEN2, COA8, KMT2D, CSF1, ZZZ3, CHD7, MTREX, KCNT2, CADPS2, TRIM17, ZNF566, MCM9, THEM4, LILRA6, SLC30A1, ZNF334, FSCN2, FBXW11, ERC2, MOB4, EVI2B, KCNG2, TIGAR, BAG3, ETV4, ANGEL2, RBM27, TFEB, SLC41A2, BICRA, ABCA1, TNKS2, FOXK1, KANSL1L, ATAD3B, KBTBD11, ZNF467, SLC7A7, HIRA, ZNF383, RASGRF2, PCDHAC2, ETFRF1, ZBTB44, BCLAF3, ZBTB20, CEBPB, TPPP, CBLB, MOSMO, ANKLE1, DNAJC2, HIKESHI, SPRY4, NAA16, ATF4, CYP2A6, RAB31, CD58, TMEM140, SGK2, SMTNL1, BEX2, TYW5, PTHLH, PCDH1, FMN1, PGAP1, GRPEL2, MIA2, ATP6V1A, SEMA3A, IL6ST, TMEM267, RARA, CBR4, ANK2, VSTM4, NPIPA9, KCNJ14, IGFN1, EFR3B, ARMCX5, STK38L, C9, MAT2A, SPATA46, INPP5K, RTL9, SPRED3, RFFL, SEL1L3, IDH1, LAMB1, ATP1B1, NFE2L2, ADM2, ARHGAP24, MYO7A, MSTN, SMAD6, TYW3, ZBED11, TTLL6, DPP10, ZNG1F, TNKS, ARK2N, LY96, CACNA1D, CLDN12, TUT7, TTC14, TBC1D32, SPTBN2, FRMD3, MAFG, CYP27C1, NR1D2, PRPF39, ENDOD1, SOX8, DOCK3, CHCHD10, PHIP, ARHGEF12, HHIPL2, HRNR, RTP4, REST, SCX, SLC27A6, AHCYL2, CCNJ, SERPINB4, ZMPSTE24, SLC35F2, TRIM16, DIRAS1, PMS2, BLOC1S6, RCBTB1, PSMD14, RIMS2, RAB17, NDRG4, ALX4, CCDC88C, GGPS1, ARHGAP12, RGPD8, RRM2B, ZNF484, SRP19, ARRDC2, PSAT1, PRELID3B, CCDC116, TACR2, ZDHHC17, ITGB3, IL11, IRAK4, PCNX1, FAM241A, FBLL1, C5AR1, NKAIN2, UFM1, FAM194C, TRAPPC13, RAB18, HSPE1, SERINC1, PCMTD1, SYNE3, MAML3, PSPH, ANO5, SPOCD1, BEST3, CALHM2, PWWP2B, ADCY1, MTSS1, ABCC2, H2AC6, USHBP1, FRRS1, JRK, SCLY, ZDHHC11, NUDT4B, EEF1E1, JAG1, C18orf32, PROS1, FOXC1, WDR35, TAOK3, PKP3, MTMR9, RADX, IL3RA, TPD52L1, NUDT4, ERCC8, KLHL24, SLC6A6, TXLNG, IL33, CCDC57, ST6GALNAC3, PLXNC1, REV3L, GCNT3, PSMC6, CEACAM19, ZNF326, CDYL, GALNT9, MAPKAPK5, DCAF17, FGF22, AFP, INTS6L, CLDN23, RGS4, PRR22, ENOX2, FRMD4B, CEBPG, COL24A1, C3orf62, PCDHGC3, NBPF11, IL20RB, SMURF1, SACM1L, KCTD15, MOCOS, GZF1, VEGFA, MAPRE3, ZBTB43, TRIM54, TMCC3, ABCC5, WRN, PFKFB2, GFI1, MUC4, FAM135A, LSMEM1, RANBP2, AGPS, COP1, VPS50, GRIN2A, DAPK2, NDUFAF6, RNF152, CGNL1, TSHZ1, TMEM33, STAC3, CHRNA10, TXNRD1, ANGPTL7, YAF2, AMN, ETNK1, STEAP3, SMG1, EFCAB13, EEIG1, TCP1, AHI1, ACER3, PPP1R15A, COL1A1, HELB, STEAP1, RGPD3, NPIPA7, ZNF175, SLC18B1, TIAM2, OSGIN1, ATP8B4, BHMT2, GCNT1, PYGM, FBXL20, ANKRD30B, ANK3, DDX21, LIPH, CILK1, ADGRA3, MMP14, AEBP2, ABTB2, CARF, HECW2, NEK3, ADGRG1, CLEC19A, HNF4G, HECTD2, CYP1B1, COQ10B, PGBD4, SPIRE1, SRSF1, CLASP2, FLACC1, ZBTB33, TRIM38, ATPSCKMT, WDFY2, PPM1K, TRAPPC8, SLC16A7, MED13, TRIM67, DYNC1I1, C20orf202, ACVR2B, GKAP1, PDGFD, USP24, PIP4K2A, TEF, TFEC, PPARG, ZMIZ1, HPN, IQGAP2, PER3, TTYH1, FAR2, BBX, CLDN4, FBXW10, ZNF280C, POLR3F, TIMM23B, UBQLN1, PAPOLA, FTL, SHROOM2, CCNL1, DMGDH, LMOD1, DNAJC6, RPRM, PBX1, SPHK1, GSE1, CCDC78, NDUFC2, ASPDH, PAPPA2, ARC, P2RY2, GPLD1, PREX1, L3MBTL4, USP15, FOXP1, ABHD4, PLK3, RPGR, XDH, CXCL8, KDM6A, STXBP5, HDAC4, ARHGAP45, ZFP37, PXK, STING1, N4BP2, TRIB3, CDHR5, CPEB3, L3MBTL1, TAPT1, TRMT11, RGS17, HIPK3, CDKL1, TRDMT1, C20orf204, FRAT2, ZNF644, FRAT1, ZFR, ZNF8, WDR43, TOGARAM1, SERPINE2, IBTK, NQO1, C4B, UBL3, FBLN2, MTMR6, LAMB4, ADAT2, NEIL2, MILR1, AQP11, GNAL, NARS1, MAPK9, COL27A1, PYROXD1, PTP4A2, AP4E1, RPRD1A, RND3, CNOT6L, C15orf40, ARHGEF10L, FCHO1, ATOSA, ELAPOR1, ZFAND4, KANSL1, PSD3, DOCK8, SLC25A27, P2RX6, SIPA1L2, PCK2, PIP4P2, CSGALNACT2, RPS6KA2, CNPY2, HLF, RANBP6, NBR1, ARGLU1, SLC16A4, SH2D3A, ITSN2, SLC25A18, IRF1, KRT81, EDNRA, DIP2B, BFSP1, TPRG1, ETV5, ABHD13, DOK6, HTR2B, PIKFYVE, HMCN1, RAB27B, SOCS6, GABRR2, ST3GAL1, TINCR, TOP1, UPF3B, KLHL4, CDC42SE2, SETDB2, CLK1, ZNF546, PDP1, MATR3, AUH, ATG4A, CD300H, PDE4D, INPP4A, PTPRK, DYNLT2, MAP9, ATE1, EML1, HSPA4L, SBSPON, UBP1, KPNA5, SMPDL3A, NPIPA1, RPS6KA3, SETD2, HINT3, ANKRD11, POU2F2, BBS12, PSMA1, ANKRD6, TRIB2, TSEN15, PNPLA7, CYP46A1, SSUH2, MYO3A, ARHGAP27, ANKRD42, KRT86, TDP2, SKIL, DZANK1, BLTP3B, APBB1IP, ARHGAP26, UBC, SERPINE3, HSPA9, NIBAN1, IFRD1, KCNH3, MKRN3, ALPK1, DENND5B, SDR39U1, MARCHF7, PLIN4, FBN2, CYP27A1, ITGAX, KCNS3, NRP2, DDX3X, RAB3IP, PIM1, MFAP3L, DHFR2, KCNK3, GOLGA6L9, EIF5, SELENBP1, PRMT3, ZDHHC23, SLC22A15, SETD9, DUSP6, CHMP4C, ECHDC1, LTBP1, CASP1, FGF2, ITIH5, ZDHHC21, IRAK2, PLCXD2, AKR1B1, LRRK2, PKIB, ATP10B, HAPLN2, MSX1, PRRX1, DDR2, KLHL42, KCP, JADE3, AASDHPPT, APCDD1L, HRH1, ZNF654, HSPA4, RRP15, USP45, MBNL2, MEX3C, MED13L, BIRC2, ZFAND2A, INHBA, PLAC8L1, STON2, CASD1, SH3BGRL2, NSUN6, HNMT, IKZF5, GCFC2, DNAJB14, FPGT, SLC6A15, ST6GAL1, TYW2, THSD7A, MMP15, HSP90AA1, ERICH5, DMPK, RELL1, CDC14B, LAX1, NIPAL4, PPARGC1B, ATP8A1, CHM, DCAF4L1, ETF1, FBXO33, ELK3, SYTL5, DOCK4, PEBP4, PLA2G12A, DNAJC24, PRNP, BLTP3A, RGS16, STX3, CTDP1, KRABD2, MYH3, SHOC2, MFSD1, UHRF2, DRC8, TBC1D3L, IFIT3, PPP2CA, AARS1, CCSER1, WWP1, WDR36, DDIT4L, DACH1, DSC1, KCNQ5, ELAC1, PIK3C3, TFDP2, NLGN3, MAP3K14, VCPKMT, LRRC8B, ASPNAT, PARM1, SENP6, DYRK1A, BEND6, NLRC4, ZFYVE28, PKD1, RUNX2, RAI1, UPP1, LRRC37A3, IQSEC2, GTPBP2, OPA1, KAT6A, CPNE7, MARVELD2, HES1, PAG1, PABPC1L, XIRP1, ACTN2, CCNT2, MAF, TTC6, XPO4, TRPS1, ADGRL2, GCNT2, MMP16, KRT38, CEP20, MYO3B, PNPLA8, SERPINF1, FOXQ1, NCOA2, ACTRT3, SLC43A1, DYNLT4, PKD1L2, ACOXL, YY2, ABCG2, SSX2IP, GUCA1B, SCYL2, TOX2, TATDN1, INO80, TMEM232, MFHAS1, CA13, USP38, MCOLN2, USP12, CACNA1G, SLC37A2, DUSP4, CA3, ZNF572, CCDC30, GLI1, KIF21B, TYRP1, SLC6A9, INTS6, P2RY6, WASL, PDE7B, TRMT13, MFAP4, CFAP69, BRPF1, QKI, SLITRK4, STN1, LPAR2, ATP2B1, ADAMTS15, ZNF81, CABLES1, TMEM70, IL1R1, UBR2, SLC46A3, OPRK1, TMOD2, MUC20, ABCF2, CTH, MTMR3, TAP2, DUSP12, SMAD9, PEX5L, SORBS1, SLC7A11, DNHD1, CUL5, ABCC9, RANBP17, GULP1, EFNA5, NDUFAF4, CARS1, CARD14, ZHX1, ZSCAN23, KLHL5, GSAP, PTPDC1, ICE1, SLC9A9, SERHL2, PLPP2, HSPBAP1, POLR3G, C4A, DDO, SPMIP1, VSTM2L, IL13RA1, PTBP2, HRK, SRR, TMEM268, TICAM2, TDRP, NUDT9, TMED6, CCNP, CKM, KLF9, TEX19, FBXO25, CSRNP1, FBXO9, ANKRD50, HSPD1, FAAH, ACSS3, HSPA1A, PLCL1, PELI2, AP1AR, PNPLA1, SERPINB8, CDYL2, MAPK13, NAPEPLD, TCEANC, B3GNT7, ZNF30, RASSF9, BCAT1, RB1CC1, NFIL3, ABCC3, H2BC26, TAS2R31, RNASEH2B, PYGB, ARL5A, NDUFB8, XPOT, RBM14-RBM4, TSNAX, SLC19A2, PPM1B, CRYM, IL7, MYLK4, GPCPD1, DCDC2C, ZC3H12C, NHSL1, SNAI1, SLC13A3, PCDH9, ZNF697, DDIT4, DCUN1D2, CCDC136, TDO2, DENND1C, NXT2, PSMD12, N4BP2L2, WARS1, KRR1, AAK1, CDC42EP4, PIK3R3, C17orf67, PDE4B, CAPN7, CLIP1, SMCHD1, JHY, MIPOL1, EFCAB7, WDR81, SERPINC1, TRIM2, FDX1, ATAD1, CHUK, ZNF780B, SALL1, AKR1C3, HIVEP2, USP54, RXRA, HIVEP3, HYDIN, SERPINH1, GREB1, ANKRD44, SLC12A7, PDE2A, FAM13B, PIR, TUBB3, PDE1A, FLRT3, NR3C1, PPIL6, CCDC91, ARAP2, TBK1, RNF128, SLC9A3, SLC4A7, MEF2A, RBM18, MYLIP, ARID4B, ADCYAP1, ZNF473, WDR48, ABCC6, LONRF3, DCUN1D4, BNIP2, BBS5, TULP4, PHEX, ADAM17, L3MBTL3, BSN, IL23A, HECA, QRICH2, SOCS3, GPD1L, IDE, TMEM40, DBP, TM4SF18, NR3C2, SOHLH2, BCL2L11, SUPV3L1, PIGR, ALPK3, NOPCHAP1, RAPGEF4, BMF, SNX13, PGGT1B, RSBN1L, ATR, BLOC1S2, GPRIN3, TNFSF4, ME2, CCT6A, TBC1D15, WDR26, ZFTA, IFI16, RAB11FIP2, BCL9L, CHSY3, ADAMTS14, FGF13, DGKI, CLGN, SMIM14, SYCP2L, CNR1, PIK3R1, IARS1, ENTPD1, ELK4, ALKBH8, BTC, CYLD, FOXD4L1, PARP14, P2RY1, NACC2, OR51E2, TRMT10A, LURAP1L, STX1A, ADAMTS13, RASSF8, TIPE3, MAP2K4, ELFN2, RUFY3, MYOM3, RNF212, REM2, TTBK2, ZCCHC18, KIF21A, MID2, SERINC5, DBT, C16orf95, B4GALNT3, GPRC5C, MARS1, CETP, KLF10, DNAJA1, SLC4A2, ISCU, TENT5A, MYNN, SLIT2, BEST1, ICA1L, SNTB1, DNAH1, C9orf72, CREBL2, SEMA6D, RIDA, BCOR, DNAH10, CFAP44, LAMB3, ARRDC4, UBE2W, VPS54, SCUBE2, ZNF674, CMTM8, OSGIN2, GORAB, SLC47A2, RBM39, SLC9B2, TNIP3, LRP4, AR, CMTM6, FBXO30, GTPBP10, TRAPPC10, CDH17, NRP1, SUGT1, PPM1H, CXCL3, MTRR, SNAP91, FAM217B, ZNF780A, AZGP1, LCNL1, VWA8, ZMYM5, ELMO3, OTUD6B, PLSCR1, SPIN3, SLC22A3, C21orf91, ID4, UTY, TIA1, DDX6, NALF2, NPIPB6, BMPR1B, NOP58, FEM1A, DNAJC3, RNPC3, AKAP6, PER2, SRGAP1, GALNT15, MLLT11, YIPF4, DENND11, ME1, CHMP1B, PCDH7, SIRPB1, PAQR6, BORCS7, GTF3C3, NAPB, B3GNT3, B3GALT1, ARMC9, AGAP5, USP16, NUPR1, IDI2, SLC51A, STK32A, GUCY1A2, RABGGTB, FBXW10B, CNKSR3, TRPA1, ANGPTL2, FEM1B, USH2A, SHLD3, TBC1D30, SLCO1A2, CAPRIN2, MID1IP1, CMTR2, FUT1, ERGIC2, CHST3, SIAH1, TACC2, CIITA, ANKRD29, IQCH, HSPA6, MRNIP, RHOT1, DRGX, HSPA1B, TRPM7, TSTD2, RNF14, RASGEF1B, GPAT3, LGALS2, CNTN4, GCM1, MST1, CNST, RPP40, MYOZ2, TLK2, USP47, ALDH3A2, ZNF10, CHD1, SYNM, B3GAT3, FAM186B, CTXND1, LRPPRC, POU2F1, RASD2, CD200R1, ZCCHC2, ZNF345, NR0B1, TDRD3, ABCC4, CEP120, BHMT, TRIM33, AGAP6, CLCN4, SLC27A4, GDPD1, ZNF892, PTPRG, SAMD11, CLCN7, TRIM45, TMEM192, B3GALNT2, ZNF550, GRHL1, TMEM38B, PMEPA1, TMEM269, RIOK3, ARSI, NPIPA6, CAMSAP2, NAA25, FMO5, RRH, TUBB1, ATP11A, DHX29, VPS36, DAGLA, PTPRH, MTHFD2, CNTN3, PPTC7, HMX3, ZC3H8, COG3, KPNA1, GARS1, GP1BA, ATF7IP, APOOL, CYP2U1, KCNJ12, AP4S1, TMEM225B, NTN5, TARS1, CREBRF, SPP1, UBE2H, SHLD1, HIPK2, MAGI1, PPFIBP1, UBE2F, FBXO36, TBL1XR1, NDUFA9, BCLAF1, ZBTB46, PITPNM2, EMB, SRRM4, ZNF233, TANK, HSPA13, SHC3, PKDCC, E2F3, CARD6, SLC26A11, ACAP2, WHRN, PLA2G4C, B3GNT5, MBP, EPM2A, MECOM, DIO2, AMY2B, SLC7A8, PDZRN3, YARS1, AFF2, EFR3A, CLU, CD82, RNF217, ATP6V0D2, PTPN4, CENATAC, HERC5, LEPROTL1, ARL14EP, ZFPM2, SPOPL, SRFBP1, MRPS25, COLEC12, TAF4B, MOSPD1, CPEB1, COL8A2, CLK4, NSMAF, CCDC126, IFNE, SLC38A6, TRIM47, CMKLR2, NID2, CTRB1, ACP6, ZNF778, TIGD1, NCOA7, SFXN5, ZNF37A, RORC, TRNT1, KLF4, MYSM1, SMAD7, LMO3, MICU3, RAP2B, RAB33A, PRDM6, ID2, VPS13C, MYH15, CENPS-CORT, PANK2, PLEKHF1, TTC39A, MARK1, PNO1, RAB39B, NINJ1, RPS6KB1, BIVM, NCKAP5, NHLH1, AGT, HKDC1, VWA5A, SESTD1, ANXA10, POLR1F, TMEM37, REPS2, PNMA3, CP, SPRY3, ABCB5, AQP1, ALDH2, FIBIN, SLC25A12, MKNK2, COPS2, ZNF281, SNX18, DAB1, SOCS4, CLCN3, TRIM52, TAS2R5, ABHD3, KCNQ3, EMILIN2, MINAR1, C2CD2, USP2, KLHDC7B, KPNA4, MC1R, PDK4, SCG2, ESRRA, SKOR1, R3HCC1L, YPEL2, NUB1, EGR2, SBNO2, LRP1B, PDPK1, NAALAD2, DCLK2, NAMPT, ZNF267, TMT1A, TRPM3, PDE8A, KIF2A, ABHD12B, ISG20, NXPE3, PLEKHM3, LOC122539214, BEND7, GABBR1, TTLL11, TMEM41B, HIGD1A, MAP4K5, FOXO1, SEPTIN4, XIAP, FSBP, GPR35, STRIP2, MICOS10, UBLCP1, TMTC1, XYLT1, NRG2, SEPSECS, ETFBKMT, SLC33A1, ASF1A, CRB3, ZNF234, WDR19, BRINP1, S1PR1, ANKRD28, ASIP, TMC7, JMJD1C, MRPL46, ZNF510, ZNF618, ZNF227, ODR4, FREY1, CBX7, STX16, OPTC, GPATCH2, DNAJB1, DGKE, TCP11L2, UST, ANGPT4, ARL17B, CLYBL, MAP3K2, TBX3, ENGASE, KIAA0232, TNXB, ZMAT1, DOK7, TENT4A, LTB4R, ZNF678, BCL6, SLC38A1, PIWIL4, FLG, GHITM, TGS1, TMEM220, MAP3K5, CA12, CAB39L, PDGFA, PCBD2, ZC3H12A, IL17RB, KCNK7, LRIG3, PJVK, C1orf54, KPNA3, SLFN5, TYR, TMX3, LTO1, HEY1, HSPH1, ZNF483, ZBTB2, PRKCE, ARHGEF3, HIVEP1, SESN2, IFITM10, ESRP1, GPD1, FGD4, KYNU, ABCC1, WNT9A, NPAS3, FUT2, AKR1B10, SLC45A2, GAREM1, SPX, SLC9C1, H3C6, NDUFAF5, SERPINF2, ZBTB1, ARRDC3, DDX51, ASNS, UVSSA, GPR135, REV1, HSPA8, APOL1, WAPL, LYSET, TRIM73, CYP1A1, MPP7, SDAD1, LIG4, HMOX1, ZNF25, NPIPB13, TYMP, ACTC1, SCTR, TLR4, GOLGA8B, ZMAT3, NECAB1, MBNL3, ARHGEF2, ERCC6L2, AOC3, MAP1LC3B2, NPC1L1, INHBE, ILKAP, CST7, PIERCE2
